Paper: PMC11549927
Gene lists read by software from the paper's tables and supplementary files (Rummagene). Names were converted to human gene symbols, whatever the organism studied; row order is not kept.

Column: iovs-65-13-17.nxml-Table_2-Symbol
Genes (20): BCL2 BDNF BMP4 CNTF CNTFR DLG4 GAP43 GDNF GFAP GLUL GRIK4 NGF NGFR NLGN1 NRXN1 NTF3 RPS18 SLC1A2 SLC1A3 SNAP25
